Paper: PMC4728494
Source: Rummagene, which extracts columns of genes from supplementary tables. Genes are given as human symbols even where the study used another organism, and not in the table's order.

Column: srep19866.nxml--Unnamed_2
Caption: AOPs exhibited potential ABTS+ scavenging activity (>90%), except for Andersonin-AOP9, -AOP13, -AOP17 and -AOP19a (**Table 1**)  Antioxidant activities of AOPs from the skin of odorous frogsDPPH93.97 ± 1.495AS3S4S5S6S7S8S9S10S11S12S13S14S15S16S17S18S19S20S21S22S23S24S25S26S27S28S29S30S31S32S335B
Genes (18): RPS29, RPS18, RPS19, RPS21, RPS24, HTR1E, RPS13, RPS28, RPS23, RPS17, RPS26, FAU, RPS25, RPS16, RPS27, RPS15, RPS20, RPS5
